Paper: PMC11874559
Source: Rummagene, which extracts columns of genes from supplementary tables. Genes are given as human symbols even where the study used another organism, and not in the table's order.

Column: mmc1.docx-1-Gene_symbol
Genes (495): ABCA1 ABCG2 ABL1 ACACB ACSM3 ACTA2 ACTC1 ADA ADM ADORA2B ADRA1A ADRB2 AEBP1 AGAP2 AGTR1 AHNAK AIM2 AKR1C2 ALDH9A1 ANGPTL4 AOX1 APLN AQP1 AR ARNT ASAP1 ASPH ATG16L1 ATP4B ATP6V0D1 BDNF BLNK BMP1 BMP4 BMP6 BMPER BMPR2 C1QB C1R C1S C4B C4BPA C4BPB C5 C6 CACNA1C CACNA2D3 CACNG4 CALCB CALD1 CALM3 CAMK1D CARD16 CARD9 CASP1 CASP12 CASP4 CCL2 CCL26 CCL5 CCL7 CCL8 CCN2 CCR10 CD1A CD4 CD79A CD82 CD9 CDH1 CDH11 CDH2 CDKN1C CDKN2B CFTR CGA CHIA CHRNA3 CHRNA9 CHRNE CHRNG CLDN11 CLDN4 CLEC3B CLTCL1 CNGA1 CNGA4 CNN2 CNR2 CNTF COL12A1 COL18A1 COL1A1 COL1A2 COL2A1 COL3A1 COL4A1 COL4A2 COL4A5 COL5A1 COL6A3 COL7A1 COL8A1 CPA3 CPT1C CR2 CREB5 CRH CRYAB CSF1R CSNK1G2 CTSH CXCL2 CXCL5 CXCL6 CYP11A1 CYP11B2 CYP26B1 CYP3A5 CYP4V2 CYP8B1 DAB2 DDIT4L DIXDC1 DKK1 DLC1 DLX2 DMD DSP DUSP10 DUSP16 ECI2 ECM1 ECT2 EDN1 EDN2 EEF2K EFNA5 EGR2 EIF2AK3 EIF4G1 ENO3 EPHA4 EPHB2 ERN1 ETV4 EZR F13B F2RL1 F2RL2 F3 F8 FANCG FAT1 FAT4 FBN1 FBXO2 FBXO32 FCER1G FGF11 FGF14 FGF21 FHL1 FKBP11 FKBP5 FLG FN1 FNIP2 FOSL1 FOXO1 FOXP1 FOXP3 FST FSTL3 FURIN FZD1 G6PC1 G6PC2 GABBR2 GABRA3 GABRA6 GABRB1 GABRQ GADD45B GALNT10 GALNT12 GAS1 GAS2L3 GATA2 GATA3 GATA4 GBE1 GBP2 GBP5 GBX2 GCNT1 GDF6 GFPT2 GJA1 GLRA2 GLS GNA14 GNAL GNG2 GPC1 GRIA2 GRIN2A GRPR GSC GSTM4 HCAR2 HDAC9 HERC4 HERPUD1 HES1 HIF1A HMGCL HMGCS1 HOMER1 HOXA3 HOXB1 HSPA4L HTR1D HTR2C HUS1 ICAM2 ID3 IFI44 IFNA10 IFNL2 IGFBP3 IGFBP7 IGSF6 IL10 IL11 IL13RA1 IL18 IL19 IL20RB IL21 IL31RA IL32 IL33 IL4R IL6 INHBA INMT INSIG1 IRF2 IRS2 ITGA1 ITGA3 ITGA5 ITGAV ITGB1 ITGB6 ITPKA JAG1 JUNB JUP KCNMB2 KIT KITLG KLF13 KLF3 KLF5 KLK4 KRT18 LAMA5 LAMB1 LAMC2 LAMC3 LDHA LEP LFNG LIF LLGL2 LOX LPAR1 LRP1 LRRC32 LSP1 LTB4R2 LTBP2 LY86 MAML2 MAML3 MAP3K5 MET MFNG MFSD11 MGAT1 MLXIP MLYCD MME MMP14 MMP2 MMP3 MST1R MSTN MSX1 MYB MYBL1 MYC MYL9 MYLK NANOG NAV2 NCEH1 NCF2 NCOA6 NECTIN2 NEDD4L NEU1 NFATC2 NFATC4 NFIB NFKBIB NFYA NGFR NKD1 NLRP1 NMI NOG NOTCH4 NPPB NQO1 NR3C2 NRP2 NTRK1 OCLN P2RX7 P2RY13 P4HA1 PAG1 PARD6A PARP4 PAWR PCBD1 PCSK9 PDE10A PDE1C PDE4C PDE5A PDGFA PDGFRB PDLIM7 PFKFB3 PGAM4 PHLPP1 PINX1 PKP2 PLA2G12A PLAUR PLCB4 PLCG1 PLD1 PLIN1 PLK3 PMEPA1 POLD3 POSTN PPP1R15A PPP1R3C PPP2R2B PRDM16 PRKAG2 PRKCQ PRR5 PSIP1 PTGS2 PTH PTH1R PTH2R PTHLH PTK7 PTN PTPN13 PTX3 PVR PYHIN1 RAC2 RAD21 RALA RAMP1 RAMP2 RAPGEF2 RARRES2 RASGRF1 RASGRP1 RASGRP3 RCHY1 REN RGS12 RHOB RND3 RNF152 ROR1 RPS6KA5 RXRA SCAP SCARF1 SCD SDC1 SDC2 SERPINB2 SERPINE1 SH2D2A SH3PXD2A SHC2 SIRPB1 SLC19A2 SLC22A1 SLC27A2 SLC2A1 SLC4A2 SLC7A11 SLC7A5 SLC8A1 SLIT2 SMAD3 SMO SMURF1 SNAI1 SNAI2 SNCA SOX4 SPARC SPHK1 SPSB1 SRF SSX2IP ST3GAL5 STMN1 STRA8 SULT2A1 TAAR1 TAAR8 TADA3 TBX2 TBX3 TCF4 TEK TFF3 TFPI2 TGFB1 TGFB1I1 TGFB2 TGFBI TGFBR3 THBS1 THBS2 TIFA TIMP3 TJP3 TM7SF2 TNC TNFAIP2 TNFAIP3 TNFRSF10D TNFRSF19 TNFRSF9 TNFSF13B TNFSF4 TNFSF9 TNNI3 TNS1 TP73 TRERF1 TRIM25 TRPM2 TRPV5 TSC22D3 TSPAN13 TWIST1 TXK TXNL4B TXNRD1 UBE2D4 UGT1A1 VAMP8 VCAN VDAC2 VDR VEGFA VPS13A WNT5A WNT5B WNT7A WNT7B WWP1 XBP1 ZEB2 ZHX2 ZNF281

Column: mmc1.docx-7-mRNAs
Genes (8): COL1A1 COL3A1 GAPDH JAK1 SMAD2 SMAD3 STAT3 TGFB1
